Gene lists read by software from the paper's tables and supplementary files (Rummagene). Names were converted to human gene symbols, whatever the organism studied; row order is not kept.

Genes (1016): ABCA13 ABCB1 ABCC1 ABCC11 ABCC2 ABCG2 ABL1 ABL2 ABRAXAS1 ACACA ACIN1 ACTB ACTG1 ACTG2 ACVR1B ACVR2A ACVRL1 ADAM29 ADAMTS5 ADCY1 ADGRA2 ADGRL2 AFF1 AFF2 AFF3 AFF4 AGO3 AHNAK AKAP9 AKT1 AKT2 AKT3 ALB ALK AMER1 AMOT ANGPT1 ANK3 ANKRD27 ANKRD30A ANKRD30B ANKRD36B APC APEX1 APOBEC3B AR ARAF ARAP3 ARFGEF1 ARFGEF2 ARHGAP26 ARHGAP29 ARHGAP35 ARID1A ARID1B ARID2 ARID4B ARNT ASCL4 ASH1L ASMTL ASPM ASTN1 ASXL1 ASXL2 ATIC ATM ATP11B ATP12A ATP1A1 ATP2B3 ATR ATRX AURKA AURKB AXIN1 AXIN2 AXL B2M BAP1 BARD1 BAZ2B BBS9 BCAS1 BCL11A BCL11B BCL2 BCL2A1 BCL2L1 BCL2L11 BCL3 BCL9 BCLAF1 BCOR BCORL1 BCR BIRC2 BIRC3 BLM BMPR1A BMPR2 BNC2 BPTF BRAF BRCA1 BRCA2 BRD2 BRD3 BRD4 BRINP3 BRIP1 BRSK1 BRWD1 BTK BTLA BUB1 C1QA C1S C3orf70 C8orf34 CACNA1D CACNA1E CADM2 CAMTA1 CAPN7 CARD11 CASP1 CASP8 CASQ2 CBFB CBL CBLB CBR1 CBR3 CCNA1 CCNB3 CCND1 CCND2 CCND3 CCNE1 CCT3 CCT5 CCT6B CD22 CD274 CD33 CD5L CD74 CDA CDC73 CDH1 CDH11 CDH18 CDH23 CDK12 CDK13 CDK4 CDK6 CDK8 CDKN1A CDKN1B CDKN2A CDKN2B CDKN2C CEBPA CHD1 CHD1L CHD3 CHD4 CHD6 CHD8 CHD9 CHEK1 CHEK2 CHFR CHI3L1 CHN1 CIC CIITA CILK1 CKS1B CLCC1 CLDN18 CLP1 CLSPN CLTC CNOT3 CNOT4 CNTN1 CNTN5 CNTNAP1 CNTNAP5 COL1A1 COL26A1 COL2A1 COL5A1 COL5A2 COL5A3 COPS2 CPS1 CREB3L1 CREBBP CRKL CRLF2 CRNKL1 CRTC1 CRYBG3 CSF1 CSF1R CSF3R CSMD1 CSMD3 CSNK1A1 CSNK1G3 CSNK2A1 CTCF CTLA4 CTNNA1 CTNNA2 CTNNB1 CTNND1 CUL3 CUX1 CYBA CYLD CYP19A1 CYP1A1 CYP1B1 CYP2A13 CYP2C19 CYP2C8 CYP2D6 CYP3A4 CYP3A5 DAXX DCC DDR1 DDR2 DDX3X DDX5 DEK DHX35 DHX9 DIAPH1 DICER1 DIS3L2 DLC1 DMD DNAH6 DNAJC11 DNM2 DNMT1 DNMT3A DOCK2 DOCK7 DOT1L DPYD DRGX DTX1 DUSP22 DYSF EBF1 ECT2L EEF1A1 EGFR EGR3 EIF2AK3 EIF3A EIF4G3 ELAC2 ELF1 ELF3 ELF4 ELL ELMO1 ELN ELOC EME2 EML4 EMSY EP300 EPAS1 EPC1 EPCAM EPHA1 EPHA2 EPHA3 EPHA4 EPHA5 EPHA7 EPHB1 EPHB2 EPHB4 EPHB6 EPOR EPPK1 EPS15 ERBB2 ERBB3 ERBB4 ERBIN ERCC1 ERCC2 ERCC3 ERG ERRFI1 ESR1 ESR2 ETS1 ETV1 ETV5 ETV6 EWSR1 EXT1 EXT2 EZH2 EZR F8 FAM131B FAM135B FANCA FANCC FANCD2 FANCG FANCM FAP FAS FASLG FAT1 FAT2 FAT3 FAT4 FBXW7 FCGR1A FCGR2A FCGR2B FCGR3A FCRL4 FGF10 FGF14 FGF23 FGF3 FGF4 FGF6 FGFR1 FGFR2 FGFR3 FGFR4 FH FKBP5 FLCN FLG FLI1 FLNC FLT1 FLT3 FLT4 FMN2 FMR1 FN1 FNDC4 FOXA1 FOXA2 FOXL2 FOXO3 FOXP1 FOXQ1 FRG1 FRMPD4 FUBP1 FUS FXR1 FYN FZD1 G3BP1 G3BP2 GAB2 GABRA6 GALNT12 GATA2 GATA3 GFRAL GIGYF1 GKN2 GLB1L3 GLI1 GLI2 GLI3 GMPS GNA11 GNA12 GNA13 GNAQ GNAS GNG2 GPC3 GPX1 GRB7 GRIN2A GRM3 GSK3B GSTM5 GSTP1 GUSB H1-2 H1-3 H1-4 H2AC11 H2AC16 H2AC17 H2AC6 H2BC11 H2BC12 H2BC17 H2BC5 H3-3A H3-5 H3C2 H4C9 HCLS1 HCN1 HDAC1 HDAC4 HDAC9 HECW1 HERC2 HEY1 HGF HIP1 HLF HMCN1 HNF1A HNRNPDL HOXA11 HOXA13 HOXA3 HOXA9 HOXB13 HOXC13 HOXD11 HOXD13 HRAS HSD3B1 HSD3B2 HSP90AA1 HSP90AB1 HSPA8 HSPD1 HSPH1 IDH1 IDH2 IFITM1 IFITM3 IFNG IFNGR1 IGF1R IGF2 IGF2R IGLL5 IGSF10 IKBKE IKZF1 IKZF2 IKZF3 IL1RAPL1 IL21R IL6 IL6ST IL7R IMPG1 ING1 INHBA INPP4A INPP4B INPP5D INPPL1 IRF2 IRF4 IRF6 IRS2 ITGB3 ITK ITSN1 JAK1 JAK2 JAK3 JARID2 KALRN KAT6A KAT6B KCNJ5 KCNQ2 KDM2B KDM3B KDM5A KDM5C KDM6A KDR KEAP1 KEL KIF5B KIT KLB KLF4 KLHL6 KLK1 KMT2A KMT2C KNSTRN KRAS KRTAP5-5 L3MBTL1 LAMA2 LCP1 LEF1 LGALS8 LIFR LPP LRP1B LRP2 LRP4 LRP5 LRP6 LRRC7 LRRK2 LRTM3 LSMEM1 LYN LZTS1 MACF1 MAD1L1 MAGI2 MAGOH MAML2 MAML3 MAP2K1 MAP2K2 MAP2K4 MAP3K1 MAP3K13 MAPK1 MAPK3 MAX MCC MCL1 MCM3 MDH2 MDM2 MDM4 MECOM MED12 MEF2C MEN1 MET MGA MIB1 MIOS MITF MKI67 MLH1 MLH3 MLLT3 MLLT6 MMP11 MMP2 MN1 MNDA MNX1 MPL MPO MRE11 MRTFA MS4A1 MSH2 MSH3 MSH4 MSH6 MSN MSR1 MTHFR MTOR MTRR MUC5B MUTYH MYB MYBL2 MYC MYCL MYCN MYD88 MYH10 MYH11 MYH14 MYH9 MYO3A NAP1L1 NAV3 NBN NBPF1 NCAM2 NCF2 NCF4 NCK1 NCOA2 NCOA4 NCOR1 NCOR2 NCSTN NDRG1 NDUFA13 NEB NF1 NF2 NFATC4 NFE2L2 NFE2L3 NIN NKX3-1 NLRC3 NOD1 NOS3 NOTCH1 NOTCH2 NOTCH3 NOTCH4 NPM1 NQO1 NR1I2 NR2F2 NR4A2 NRAS NRP2 NRXN1 NSD1 NSD2 NSD3 NTHL1 NTM NTRK1 NTRK2 NTRK3 NUMA1 NUP107 NUP210 NUP98 NUTM1 NUTM2A OBSCN OGDH OMD OPCML OR11G2 OR2T4 OR4A15 OR4C6 OR5L2 OR6F1 P2RY8 P4HB PABPC1 PABPC3 PAG1 PAK1 PAK3 PALB2 PARP1 PASK PAX3 PAX5 PAX7 PBRM1 PBX1 PC PCDH18 PCK1 PCLO PCSK6 PCSK7 PDCD1 PDCD11 PDCD1LG2 PDE4DIP PDGFB PDGFRA PDGFRB PDILT PDK1 PER1 PGR PHF1 PHF6 PIK3C2A PIK3C2B PIK3C2G PIK3CA PIK3CB PIK3CG PIK3R1 PIK3R2 PIK3R3 PIP5K1A PKD1L2 PKHD1 PLAC8 PLAG1 PLCB1 PLCG1 PLCG2 PLK1 PLXNA1 PLXNB2 PMS1 PMS2 POLD1 POLE POLQ POLR2B POM121 POM121L12 POT1 POTEG POU2AF1 PPARG PPM1D PPP1R17 PPP2R1A PPP6C PRAM1 PRDM1 PRDM16 PREX2 PRF1 PRKAA1 PRKAR1A PRKCB PRKCI PRKDC PRKN PRRX1 PRX PSG2 PSIP1 PSMB1 PSMB5 PTCH1 PTCH2 PTEN PTGS1 PTGS2 PTK2 PTPN11 PTPN13 PTPN2 PTPRB PTPRD PTPRF PTPRJ PTPRK PTPRO PTPRT PTPRU RAB35 RAC1 RAC2 RAD21 RAD50 RAD51 RAD51B RAD51C RAD51D RAD54B RAF1 RANBP2 RARA RASA1 RASGRP1 RB1 RBL1 RBM10 RECQL4 REL RELN RET RFC1 RGS3 RHEB RHOA RHOH RHOT1 RICTOR RINT1 RIT1 RNASEL RNF213 RNF43 ROBO1 ROBO2 ROBO3 ROCK1 ROS1 RPGR RPL22 RPS6KB1 RPTOR RSPO2 RSPO3 RUNX1 RUNX1T1 RUNX2 RXRA RYR1 RYR2 SBDS SCUBE2 SDHA SDHAF2 SDHB SDHC SDHD SEC31A SEMA3A SEMA3E SEMA6A SERP2 SERPINA7 SERPINB3 SERPINB4 SETBP1 SETD2 SETDB1 SF1 SF3A1 SF3A3 SF3B1 SFPQ SGCZ SH3PXD2A SHH SI SIN3A SLC16A1 SLC1A2 SLC22A16 SLC22A2 SLC22A3 SLC34A2 SLC67A1 SLCO1B3 SLIT1 SLIT2 SLX4 SMAD2 SMAD3 SMAD4 SMARCA4 SMARCB1 SMARCE1 SMC1A SMC1B SMO SMURF2 SNCAIP SNTG1 SNX29 SOD2 SOS1 SOX10 SOX17 SOX2 SOX9 SPEN SPOP SPRR3 SPSB4 SPTA1 SRC SRD5A2 SRGAP1 SRGAP3 SRSF2 SRSF7 SSX1 STAG1 STAG2 STAT1 STAT3 STAT5A STK11 SUCLG1 SUCLG2 SUFU SULT1A1 SUZ12 SVEP1 SYK SYNCRIP SYNE1 TAF1 TAF15 TAF1L TAL1 TBL1XR1 TBX15 TBX22 TBX3 TCERG1 TCF12 TCF3 TCF4 TCF7L2 TCL1A TCP11 TEC TENM3 TENT5C TERT TET2 TFDP1 TFDP2 TFE3 TGFBR1 TGFBR2 TGFBR3 TGM2 THBS1 THBS2 THRAP3 TJP1 TLE1 TLL2 TLR4 TLX3 TMEM127 TMEM132D TMPRSS2 TNFAIP3 TNN TNPO1 TOP1 TOP2A TOP2B TP53 TP53BP1 TP63 TP73 TPM3 TPR TRAF5 TRERF1 TRIM24 TRIM58 TRIO TRPC5 TRRAP TSC1 TSC2 TSHR TSHZ2 TSHZ3 TTF1 TTL TUBA3C TUBB3 TUSC3 TXNIP TYMS TYR TYRP1 U2AF1 UBE2D2 UBR5 UGT1A1 UMPS UPF3B USH2A USP6 USP8 VDAC2 VEGFA VEZF1 VHL VIM WASF3 WDR90 WDTC1 WIPF1 WNK1 WNT5A WSCD2 WT1 WWOX WWP1 WWP2 XBP1 XPC XPO1 XRCC1 XRCC2 XRCC3 YBX1 YY1AP1 ZBTB16 ZC3H11A ZFHX3 ZFP36L1 ZFP36L2 ZFPM2 ZIC3 ZMAT3 ZNF217 ZNF384 ZNF521 ZNF638 ZNF750 ZNF804B ZNF814
Column: 41467_2020_20162_MOESM4_ESM.xlsx-Table_S1-Table_S1_Capture_probes_design
Caption: were first constructed for the entire regions of the most common driver genes across **1**  Supplementary Data 1

Genes (637): ABCA13 ABCB1 ABCC1 ABCC11 ABL1 ABL2 ABRAXAS1 ACIN1 ACTB ACTL6B ACVR1B ADAM29 ADAMTS5 ADCY1 AFF1 AFF3 AKT1 AKT2 AKT3 ALK AMER1 ANKRD11 ANKRD27 ANKRD30A APC APOBEC3B AR ARAF ARAP3 ARHGAP29 ARID1A ARID1B ARID2 ARNT ASPM ASTN1 ASXL1 ASXL2 ATM ATP12A ATP2B3 ATR ATRX AURKA AURKB AXIN1 AXIN2 AXL B2M BAP1 BARD1 BCL10 BCL11B BCL2 BCL2A1 BCL2L1 BCOR BCORL1 BCR BLM BMAL1 BMPR1A BRAF BRCA1 BRCA2 BRD2 BRD3 BRD4 BRINP3 BRIP1 BRSK1 BTK C1QA C1S CACNA1E CADM2 CAMTA1 CAPN7 CARD11 CASP8 CASQ2 CBFB CBL CCND1 CCND2 CCNE1 CDA CDC73 CDH1 CDH18 CDH23 CDH24 CDK12 CDK13 CDK4 CDK6 CDK8 CDKN1A CDKN1B CDKN2A CDKN2B CEBPA CHD4 CHEK2 CHI3L1 CHN1 CIC CIITA CLDN18 CLTC CNGB3 CNKSR2 CNOT3 CNTN5 CNTNAP5 COL2A1 COL5A1 COL5A2 COL6A6 COPS2 CPS1 CREBBP CRKL CRLF2 CSF1R CSMD3 CSNK1E CTCF CTNNA1 CTNNA2 CTNNB1 CUL3 CUX1 CYLD CYP1A1 CYP2C8 CYP2D6 CYP3A4 DAXX DCC DDR1 DDR2 DHX35 DHX9 DICER1 DMD DNAH10 DNAH6 DNAH9 DNMT3A DOT1L DPYD DRGX DTX1 DUSP22 DYSF EEF1A1 EGFR EGR3 EIF1AX EIF2B5 ELAC2 ELF3 EME2 EMSY EP300 EPAS1 EPCAM EPHA2 EPHA3 EPHA5 EPHA7 EPHB2 EPHB6 EPOR EPPK1 ERBB2 ERBB3 ERBB4 ERCC1 ERCC2 ERCC3 ERCC4 ERCC5 ERG ERRFI1 ESR1 ETS1 EXT1 EZH2 FAM131B FAM135B FANCA FANCC FANCD2 FANCF FANCG FANCM FAS FASLG FAT1 FAT2 FAT3 FAT4 FBXW7 FCGR2A FCGR2B FCGR3A FGF10 FGF12 FGF23 FGF3 FGFR1 FGFR2 FGFR3 FGFR4 FH FLCN FLG FLI1 FLNC FLT1 FLT3 FLT4 FN1 FNDC4 FOXA1 FOXL2 FOXO3 FOXP1 FRG1 FRMD4A FSHR FUBP1 FUS GABRA6 GALNT12 GATA1 GATA2 GATA3 GIGYF1 GNA11 GNAQ GNAS GRIN2A GRM3 GSTM5 GSTP1 GUSB H1-2 H2BC12 H3-5 H3C2 H3C3 HCLS1 HCN1 HDAC1 HDAC4 HECTD4 HECW1 HGF HLA-B HNF1A HOXB13 HOXC13 HOXD11 HOXD13 HRAS HSD3B1 HSP90AA1 HSPD1 HSPH1 HYDIN IDH1 IDH2 IFITM3 IFNGR1 IGF1R IKBKE IKZF1 IL13RA2 IL1RAPL1 IL6 IL7R IMPG1 INHBA INPP4A INPP4B IRF2 IRF4 IRS2 ITFG2 ITK JAK1 JAK2 JAK3 KALRN KAT6A KAT6B KDM5A KDM5C KDM6A KDR KEAP1 KIT KLHL1 KMT2A KMT2C KRAS KRTAP5-5 L3MBTL1 LATS1 LCP1 LEF1 LPCAT4 LRP1B LRP5 LRRC7 LRRFIP2 LRTM3 LYN LZTS1 MAD1L1 MAF MAGI2 MAML2 MAP2K1 MAP2K2 MAP2K4 MAP3K1 MAPK1 MAPK3 MAX MCL1 MDH2 MDM2 MDM4 MECOM MED12 MEF2B MEN1 MET MGA MITF MLH1 MLH3 MLLT3 MMP11 MN1 MNDA MNX1 MPL MRE11 MS4A1 MSH2 MSH3 MSH4 MSH6 MTHFR MTOR MUTYH MYBPC2 MYC MYCL MYCN MYD88 MYH10 MYO3A NAV3 NBN NCAM2 NCF2 NCOR1 NCSTN NDUFA13 NF1 NF2 NFE2L2 NKX2-1 NLRC3 NOL4L NOS2 NOS3 NOTCH1 NOTCH2 NOTCH3 NOTCH4 NPM1 NRAS NRG1 NRP2 NRXN1 NSD1 NSD2 NSD3 NTHL1 NTRK1 NTRK2 NTRK3 NUP107 NUP210 OR11G2 OR2T4 OR4A15 OR4C6 OR5L2 OR6F1 OSBPL10 P4HB PABPC1 PAK3 PALB2 PARP1 PASK PAX3 PAX5 PBRM1 PC PCDH18 PCK1 PCK2 PCSK7 PDCD1 PDCD11 PDGFRA PDGFRB PDILT PDK1 PHF6 PIK3C2A PIK3C2B PIK3CA PIK3CB PIK3CG PIK3R1 PIK3R2 PIP5K1A PLAC8 PLAG1 PLCB1 PLCG1 PLK1 PLXNA1 PMS1 PMS2 POLD1 POLE POM121 POM121L12 POT1 POTEG POU2AF1 PPARG PPM1D PPP2R1A PPP4R4 PRDM1 PREX2 PRF1 PRKAR1A PRKDC PRRX1 PRX PSG2 PSMB1 PSMB5 PTCH1 PTCH2 PTEN PTGS2 PTPN11 PTPN2 PTPRB PTPRD PTPRK PTPRO PTPRT RAB35 RAD21 RAD50 RAD51B RAD51C RAD51D RAD52 RAF1 RANBP2 RARA RB1 RBM10 RECQL4 RET RHEB RHOA RICTOR RINT1 RIT1 RNASEL RNF213 RNF43 ROBO3 ROCK1 ROS1 RPL22 RPS6KA1 RPS6KB1 RUNX1 RUNX2 RXRA RYR2 SCUBE2 SDHA SDHAF2 SDHB SDHC SDHD SEMA3A SEMA3E SERPINA7 SERPINB3 SERPINB4 SETBP1 SETD1B SETD2 SF3A1 SF3B1 SGCZ SH3PXD2A SI SLC13A3 SLC16A1 SLC22A16 SLC22A2 SLC22A3 SLC34A2 SLC38A12 SLIT1 SLIT2 SLX4 SMAD2 SMAD3 SMAD4 SMARCA4 SMARCB1 SMARCE1 SMO SNCAIP SNTG1 SOD2 SORCS3 SOX10 SOX17 SOX9 SPEN SPRR3 SPSB4 SPTA1 SRC STAG1 STAG2 STAT1 STAT3 STK11 SUFU SYK SYNE1 TAF1 TAF15 TAF1L TAL1 TARBP1 TBC1D21 TBL1XR1 TBP TBX3 TCF12 TCF7L2 TENM3 TERT TET2 TGFBR1 TGFBR2 TGM2 THBS2 TLR4 TMEM127 TMEM132D TMPRSS2 TNFAIP3 TNN TNPO1 TOP1 TOP2A TP53 TP63 TP73 TPR TRAF5 TRIM58 TRIO TRPC5 TSC1 TSC2 TSGA10 TSHR TSHZ2 TUBA3C TUBB3 TUSC3 TYR U2AF1 VEGFA VHL VIM WASF3 WDR44 WDTC1 WIPF1 WSCD2 WT1 XBP1 XPC XPO1 XRCC2 XRCC3 YBX1 YY1AP1 ZBTB16 ZFHX3 ZFP36L1 ZFP36L2 ZFPM2 ZIC3 ZMAT3 ZNF384 ZNF521 ZNF638 ZNF750
Column: 41467_2020_20162_MOESM9_ESM.xlsx-Table_S6-Unnamed_1
Caption: 487–5525×. In plasma cfDNA from the same patients, 4500 somatic mutations were detected in 97**6**  Supplementary Data 6

Genes (239): ABRAXAS1 AKT1 AKT2 AKT3 AMER1 APC AR ARAF ARID1B ASXL1 ATM ATRX AURKA AURKB AXIN1 AXIN2 AXL B2M BAP1 BCL2 BCL2L1 BLM BMPR1A BRAF BRCA1 BRCA2 BRD4 BRIP1 BTK C1S CARD11 CBFB CBL CCND1 CCND2 CCND3 CCNE1 CD274 CDC73 CDH1 CDK12 CDK4 CDK6 CDK8 CDKN1A CDKN1B CDKN2A CDKN2B CEBPA CHEK2 CIC CREBBP CRKL CSF1R CTCF CTNNA1 CTNNB1 CYLD DDR2 EGFR ELAC2 EME2 EMSY EP300 EPAS1 EPCAM EPHA3 EPHA5 EPHB6 ERBB2 ERCC1 ERCC3 ERG ESR1 EXT1 EXT2 EZH2 FANCA FANCC FANCD2 FANCG FANCM FAS FAT1 FAT2 FBXW7 FCGR2A FCGR2B FCGR3A FGF19 FGF3 FGF4 FGFR1 FGFR2 FGFR3 FGFR4 FH FLCN FLT1 FLT3 FLT4 FOXA1 FOXL2 FOXP1 GAB2 GNA11 GNAS GRM3 HGF HOXB13 IDH2 IFNG IFNGR1 IGF1R IKZF1 IL7R INPP4B IRF2 IRS2 JAK1 JAK2 JAK3 KDM5A KDM5C KDM6A KDR KEAP1 KIT KMT2A KMT2C KRAS LRP1B MAF MAP2K2 MAP2K4 MAP3K1 MAPK1 MCL1 MDM2 MDM4 MED12 MEF2B MEN1 MET MITF MLH1 MPL MRE11 MSH2 MSH3 MSH6 MUTYH MYC MYCL MYCN MYD88 NBN NCOR1 NF1 NF2 NFKBIA NKX2-1 NOTCH1 NOTCH3 NPM1 NRAS NSD1 NTHL1 NTRK1 PALB2 PAX5 PBRM1 PCK1 PDCD1LG2 PDGFRA PDGFRB PDK1 PIK3CA PIK3CB PIK3R1 PMS2 POLD1 POT1 PPM1D PRDM1 PRKAR1A PRKN PSMB5 PTEN PTPRD RAD50 RAD51C RAF1 RARA RB1 RECQL4 RET RHOA RICTOR RINT1 RNF43 ROS1 RPS6KB1 SDHA SDHAF2 SDHB SDHC SERPINB3 SERPINB4 SETD2 SMAD2 SMAD4 SMARCA4 SMARCB1 SMARCE1 SMO SOX2 SOX9 SRC STAG2 STK11 SYK TCF7L2 TET2 TGFBR2 TNFAIP3 TOP1 TOP2A TP53 TP73 TSC2 VEGFA VHL WRN WT1 XPO1 XRCC3 ZFHX3 ZMAT3
Column: 41467_2020_20162_MOESM7_ESM.xlsx-Table_S4-Unnamed_1
Caption: After elimination of CH variants, 51,133 nonsynonymous mutations (Fig. S**4**)  Supplementary Data 4

Genes (1341): ABCA13 ABCB1 ABCB7 ABCC1 ABCC11 ABCC2 ABCG2 ABL1 ABL2 ABRAXAS1 ACER2 ACIN1 ACOT11 ACTB ACTG1 ACTG2 ACTL6B ACVR1B ACVR2A ACVRL1 ADAM23 ADAM29 ADAMTS12 ADAMTS16 ADAMTS20 ADAMTS5 ADAMTSL1 ADCY1 ADD2 ADGRA2 ADGRD1 ADGRL2 AFF1 AFF2 AFF3 AFF4 AGO3 AHNAK AK5 AKAP9 AKR1B10 AKT1 AKT2 AKT3 ALB ALDH1A3 ALDH2 ALK AMER1 AMOT ANGPT1 ANK2 ANK3 ANKRD11 ANKRD13D ANKRD27 ANKRD30A ANKRD30B ANKRD36B ANO2 AP1G2 APAF1 APC APEX1 APOBEC3B AR ARAF ARAP3 ARFGAP1 ARFGEF1 ARFGEF2 ARHGAP26 ARHGAP29 ARHGAP35 ARHGAP40 ARHGEF1 ARHGEF7 ARID1A ARID1B ARID2 ARID4B ARNT ASCL4 ASH1L ASMTL ASPM ASPSCR1 ASTN1 ASXL1 ASXL2 ATAD2B ATIC ATM ATP10D ATP11B ATP12A ATP1A1 ATP2B3 ATR ATRX AURKA AURKB AXIN1 AXIN2 AXL B2M BAP1 BARD1 BAX BAZ2B BBS9 BCAS1 BCAS2 BCL10 BCL11A BCL11B BCL2 BCL2A1 BCL2L1 BCL2L11 BCL3 BCL6 BCL9 BCOR BCORL1 BCR BIRC2 BIRC3 BLM BMAL1 BMPR1A BMPR1B BMPR2 BNC2 BPTF BRAF BRCA1 BRCA2 BRD2 BRD3 BRD4 BRINP3 BRIP1 BRSK1 BRSK2 BRWD1 BTK BTLA C1QA C1S C3orf70 C8orf34 CACNA1D CACNA1E CADM2 CAMTA1 CAPN7 CARD11 CARMIL3 CASP1 CASP8 CASQ2 CATIP CATSPER2 CBFB CBL CBLB CBR1 CBR3 CCDC159 CCNA1 CCNB3 CCND1 CCND2 CCND3 CCNE1 CCT3 CCT5 CCT6B CD22 CD274 CD33 CD5L CD9 CDA CDC73 CDH1 CDH11 CDH18 CDH23 CDH24 CDH26 CDK11A CDK12 CDK13 CDK4 CDK6 CDK8 CDKN1A CDKN1B CDKN2A CDKN2B CDKN2C CEBPA CECR2 CELA2B CFAP44 CGN CHD1 CHD1L CHD3 CHD4 CHD6 CHD8 CHD9 CHEK1 CHEK2 CHFR CHI3L1 CHN1 CIC CIITA CILK1 CISD3 CKS1B CLCC1 CLCN7 CLDN18 CLP1 CLSPN CLTC CNGB3 CNKSR2 CNOT3 CNOT4 CNTN1 CNTN4 CNTN5 CNTNAP1 CNTNAP3B CNTNAP5 COL14A1 COL19A1 COL1A1 COL25A1 COL26A1 COL2A1 COL4A5 COL5A1 COL5A2 COL5A3 COL6A6 COL9A1 COPS2 CPA1 CPS1 CPSF6 CREB1 CREB3L1 CREBBP CRKL CRLF2 CRNKL1 CRTAM CRTC1 CRYBG3 CSF1 CSF1R CSF3R CSMD1 CSMD3 CSN3 CSNK1A1 CSNK1E CSNK1G3 CSNK2A1 CSPP1 CTCF CTIF CTLA4 CTNNA1 CTNNA2 CTNNB1 CTNND1 CUL3 CUX1 CXCR4 CYLD CYP19A1 CYP1A1 CYP2A13 CYP2C19 CYP2C8 CYP2D6 CYP3A4 CYP3A5 CYP4A11 CYRIA DAXX DCC DCLK2 DCST1 DDB1 DDR1 DDR2 DDX3X DDX5 DEK DEPDC4 DGKK DHDDS DHX35 DHX9 DIAPH1 DICER1 DIS3L2 DLC1 DLST DMD DNAH10 DNAH6 DNAH9 DNAJC11 DNMT1 DNMT3A DNMT3B DOCK2 DOCK3 DOCK7 DOT1L DPP10 DPYD DRGX DTX1 DUSP22 DYSF EBF1 ECT2L EDN1 EEF1A1 EFCAB7 EGFR EGR3 EIF1AX EIF2B5 EIF3A EIF4A2 EIF4G3 EIF4H ELAC2 ELAVL3 ELF1 ELF3 ELF4 ELL ELMO1 ELN ELOC ELP1 EME2 EML4 EMSY ENPP2 EP300 EPAS1 EPB41L2 EPC1 EPCAM EPHA1 EPHA2 EPHA3 EPHA4 EPHA5 EPHA7 EPHB1 EPHB2 EPHB4 EPHB6 EPOR EPPK1 EPS15 ERBB2 ERBB3 ERBB4 ERBIN ERCC1 ERCC2 ERCC3 ERCC4 ERCC5 ERG ERRFI1 ESR1 ETS1 ETV1 ETV5 ETV6 EWSR1 EXOC6 EXT1 EXT2 EXTL3 EZH2 EZR F8 F9 FAH FAM131B FAM135B FAM13C FAN1 FANCA FANCC FANCD2 FANCE FANCF FANCG FANCM FAP FAS FASLG FASTK FAT1 FAT2 FAT3 FAT4 FBN2 FBXW7 FCGR1A FCGR2A FCGR2B FCGR3A FCRL4 FGF10 FGF12 FGF14 FGF19 FGF23 FGF3 FGF4 FGF6 FGFR1 FGFR2 FGFR3 FGFR4 FH FLCN FLG FLI1 FLNC FLOT2 FLT1 FLT3 FLT3LG FLT4 FMN2 FMR1 FN1 FNDC4 FOLH1 FOXA1 FOXA2 FOXL2 FOXO3 FOXP1 FOXQ1 FRG1 FRMD4A FRMPD4 FSHR FUBP1 FUNDC1 FUS FXR1 FZD1 G3BP1 G3BP2 GAB2 GABRA6 GALNT12 GALNT13 GATA1 GATA2 GATA3 GFRAL GIGYF1 GINS4 GIPR GKN2 GLB1L3 GLI1 GLI2 GLI3 GLYR1 GMPS GNA11 GNA13 GNAQ GNAS GNG2 GPATCH2 GPC3 GPS2 GPX1 GRB7 GRIK2 GRIN2A GRM3 GSK3B GSTM5 GSTP1 GUSB H1-2 H1-3 H1-4 H2AC11 H2AC16 H2AC17 H2AC6 H2BC11 H2BC12 H2BC17 H2BC5 H3-3A H3-4 H3-5 H3C2 H3C3 H3C4 H3C8 H4C9 HAUS6 HCLS1 HCN1 HDAC1 HDAC4 HDAC9 HECTD4 HECW1 HGF HLA-A HLA-B HLF HMCN1 HNF1A HNRNPDL HOMER2 HOXA11 HOXA13 HOXA3 HOXA9 HOXB13 HOXC13 HOXD11 HOXD13 HRAS HSD3B1 HSD3B2 HSP90AA1 HSP90AB1 HSPA8 HSPD1 HSPH1 HYDIN ICOSLG IDH1 IDH2 IFITM1 IFITM3 IFNG IFNGR1 IFT172 IGF1R IGF2 IGF2R IGLL5 IGSF10 IKBKE IKZF1 IKZF2 IKZF3 IL10 IL13RA2 IL1RAPL1 IL21R IL6 IL6ST IL7R IMPG1 ING1 INHBA INPP4A INPP4B INPPL1 INSR IRF2 IRF4 IRF6 IRS1 IRS2 ITFG2 ITGA8 ITGA9 ITGB3 ITK ITM2A ITSN1 JAK1 JAK2 JAK3 JARID2 JUN KALRN KAT6A KAT6B KCNJ5 KCNQ2 KDM2B KDM3B KDM4A KDM5A KDM5C KDM6A KDR KEAP1 KEL KIAA1191 KIAA1549 KIF13A KIF26B KIF5B KIR3DL3 KIT KLB KLF4 KLHL1 KLHL6 KLK1 KMT2A KMT2C KNG1 KNSTRN KRAS KRT2 KRTAP5-5 L3MBTL1 LAMA2 LARGE2 LATS1 LATS2 LCN10 LCP1 LCTL LEF1 LETM1 LGALS8 LIFR LPCAT4 LPP LRP1B LRP2 LRP4 LRP5 LRRC2 LRRC7 LRRC72 LRRD1 LRRK2 LRTM3 LSMEM1 LYN LZTS1 MACF1 MAD1L1 MAEL MAF MAGI1 MAGI2 MAGOH MAML2 MAML3 MAN2A1 MAP2 MAP2K1 MAP2K2 MAP2K4 MAP3K1 MAP3K13 MAPK1 MAPK3 MAPRE3 MAST1 MAX MCC MCL1 MCOLN2 MDC1 MDGA2 MDH2 MDM2 MDM4 MDN1 MECOM MED12 MEF2B MEF2C MEFV MEN1 MET METTL14 MGA MIB1 MICU3 MIER2 MIOS MITF MKI67 MLH1 MLH3 MLLT3 MMP11 MMP2 MN1 MNDA MNX1 MORC1 MPL MRE11 MROH2B MRPL24 MRPS18B MRTFA MS4A1 MSH2 MSH3 MSH4 MSH6 MSI1 MSR1 MST1R MTHFR MTOR MTRR MTTP MUC5B MUTYH MYB MYBL2 MYBPC2 MYC MYCL MYCN MYD88 MYH10 MYH11 MYH14 MYH15 MYH2 MYH9 MYLK2 MYO3A MYOD1 NACAD NAP1L1 NARF NAV3 NBN NBPF1 NCAM2 NCF2 NCF4 NCK1 NCKAP1 NCOA2 NCOA4 NCOR1 NCOR2 NCSTN NDRG1 NDUFA13 NEB NELL1 NF1 NF2 NFE2L2 NFE2L3 NIN NKX2-1 NKX3-1 NLGN3 NLRC3 NLRP4 NOD1 NOL4L NOP2 NOS1 NOS2 NOS3 NOTCH1 NOTCH2 NOTCH3 NOTCH4 NPM1 NQO1 NR1I2 NR2F2 NR4A2 NRAS NRG1 NRP2 NRXN1 NRXN2 NSD1 NSD2 NSD3 NT5C3B NTHL1 NTM NTRK1 NTRK2 NTRK3 NUDCD2 NUP107 NUP205 NUP210 NUP93 NUP98 NUTM1 NWD1 OBP2A OBP2B OBSCN OCA2 OGDH OMD OPCML OR11G2 OR2T4 OR4A15 OR4C6 OR5L2 OR6F1 OSBPL10 OTOA OVCH1 P2RY8 P4HB PABPC1 PABPC3 PABPC4 PAEP PAG1 PAK1 PAK3 PALB2 PARP1 PARP4 PASK PAX3 PAX5 PAX7 PBRM1 PBX1 PC PCDH18 PCK1 PCK2 PCLO PCNT PCSK6 PCSK7 PDCD1 PDCD11 PDCD1LG2 PDE4DIP PDGFB PDGFRA PDGFRB PDIA5 PDILT PDK1 PDRG1 PER1 PEX6 PGR PHF1 PHF6 PHYH PI4KB PIK3C2A PIK3C2B PIK3C2G PIK3CA PIK3CB PIK3CG PIK3R1 PIK3R2 PIK3R3 PIP5K1A PIWIL1 PKD1L1 PKD1L2 PKHD1 PKLR PLAC8 PLAG1 PLCB1 PLCG1 PLCG2 PLCZ1 PLK1 PLK2 PLXNA1 PLXNB2 PMS1 PMS2 POLD1 POLDIP2 POLE POLQ POLR3B POM121 POM121L12 POT1 POTEG POU2AF1 PPA1 PPARG PPDPF PPEF1 PPM1D PPP1R17 PPP2R1A PPP4R4 PPP6C PQBP1 PRAM1 PRDM1 PRDM16 PREB PREX2 PRF1 PRKAA1 PRKACA PRKAG3 PRKAR1A PRKCB PRKCI PRKDC PRKN PRRX1 PRSS1 PRUNE1 PRX PSG2 PSIP1 PSMB1 PSMB5 PSMC4 PTBP3 PTCH1 PTCH2 PTEN PTGES3L-AARSD1 PTGS1 PTGS2 PTPN11 PTPN2 PTPRB PTPRD PTPRF PTPRJ PTPRK PTPRO PTPRT PTPRU PYHIN1 RAB1B RAB35 RAB3GAP2 RAC1 RAC2 RAD21 RAD50 RAD51 RAD51B RAD51C RAD51D RAD52 RAD54B RAD54L RAF1 RANBP2 RAPGEF2 RARA RARB RASA1 RASEF RASGRP1 RB1 RBL1 RBM10 RECQL RECQL4 REG1B REL RELN RET RFC1 RFX3 RGS3 RHEB RHOA RHOH RHOT1 RICTOR RINT1 RIT1 RNASEL RNF213 RNF43 ROBO1 ROBO2 ROBO3 ROCK1 ROS1 RPGR RPL22 RPS6KA1 RPS6KB1 RPS6KB2 RPTOR RREB1 RSPO2 RSPO3 RUNX1 RUNX1T1 RUNX2 RXRA RYR1 RYR2 SAGE1 SAMD8 SBDS SCN10A SCUBE2 SDHA SDHAF2 SDHB SDHC SDHD SDK2 SEC24B SEC31A SEMA3A SEMA3E SEMA6A SERPINA7 SERPINB3 SERPINB4 SETBP1 SETD1B SETD2 SETDB1 SF1 SF3A1 SF3A3 SF3B1 SF3B3 SFPQ SGCZ SGIP1 SH2B3 SH3BGR SH3PXD2A SHH SHISA4 SI SIDT2 SIK3 SIM1 SIM2 SIN3A SLC13A3 SLC16A1 SLC17A6 SLC22A16 SLC22A2 SLC22A3 SLC26A3 SLC2A2 SLC34A2 SLC35B2 SLC38A12 SLC38A5 SLC43A1 SLC45A1 SLC4A10 SLC4A4 SLC5A1 SLC67A1 SLC6A5 SLCO1B3 SLIT1 SLIT2 SLX4 SMAD2 SMAD3 SMAD4 SMARCA4 SMARCB1 SMARCD1 SMARCE1 SMC1A SMC1B SMO SMTN SMURF2 SNCAIP SNTG1 SNX29 SOCS1 SOD2 SORCS3 SOS1 SOX10 SOX17 SOX2 SOX9 SPART SPATA13 SPEN SPINT1 SPOP SPOUT1 SPRR3 SPSB4 SPTA1 SRC SRGAP1 SRGAP3 SRRT SRSF2 SRSF7 SSBP3 SSX1 ST18 ST6GALNAC1 STAG1 STAG2 STAT1 STAT3 STAT6 STK11 STK11IP STX3 SUCLG1 SUCLG2 SUFU SULT1A1 SUPT5H SUPT6H SUZ12 SVEP1 SYK SYNCRIP SYNE1 SYNJ2 TAF1 TAF15 TAF1B TAF1L TAF6 TAL1 TARBP1 TBC1D1 TBC1D21 TBC1D5 TBL1XR1 TBP TBX15 TBX22 TBX3 TCERG1 TCF12 TCF3 TCF4 TCF7L2 TCL1A TCP11 TEC TENM3 TERT TESC TET1 TET2 TFDP1 TFDP2 TFE3 TGFBR1 TGFBR2 TGFBR3 TGM2 THBS2 THRAP3 THSD7A THSD7B TIGAR TIMD4 TIMM44 TJP1 TJP3 TLE1 TLL1 TLL2 TLR4 TLX3 TMEM120B TMEM127 TMEM131L TMEM132D TMEM247 TMEM94 TMPRSS2 TNFAIP3 TNFRSF14 TNN TNNT1 TNPO1 TNR TOP1 TOP2A TOP2B TP53 TP53BP1 TP63 TP73 TPH2 TPM3 TPMT TPR TPTE TRAF5 TRERF1 TRIM24 TRIM51 TRIM58 TRIML1 TRIO TRMT112 TRPC5 TRRAP TSC1 TSC2 TSGA10 TSHR TSHZ2 TSHZ3 TSKS TTF1 TTF2 TTL TTN TUBA3C TUBB3 TUBGCP4 TUSC3 TXNIP TYMS TYR TYRP1 U2AF1 U2AF2 UBASH3A UBE2D2 UBE2Q1 UBE4B UBR5 UGT1A1 ULK3 UMPS UNC13A UNC5D UPF3B USH2A USP45 USP6 USP8 USPL1 VAV1 VDAC2 VEGFA VHL VILL VIM VTCN1 WAS WASF3 WDR44 WDR62 WDR90 WDTC1 WIPF1 WLS WNK1 WNT5A WRN WSCD2 WT1 WWOX WWP1 WWP2 XBP1 XPC XPO1 XRCC1 XRCC2 XRCC3 YBX1 YY1AP1 ZBTB16 ZC3H11A ZC3H7B ZFHX3 ZFP36L1 ZFP36L2 ZFPM2 ZIC3 ZMAT3 ZNF143 ZNF217 ZNF384 ZNF512B ZNF521 ZNF614 ZNF638 ZNF711 ZNF750 ZNF804B ZNF814 ZSWIM8
Column: 41467_2020_20162_MOESM6_ESM.xlsx-Table_S3-Unnamed_9
Caption: traced in cfDNA, which highlighted 2754 mutations in 1861 plasma samples (14.0%) (Supplementary Data **3**)  Supplementary Data 3

Genes (71): ADARB2 ALK AMPH AP2B1 APP AQP4 ARAF ARHGAP12 ASZ1 ATE1 AURKA AXL BCAS3 BCL2L11 BICC1 BRAF BRCA1 BRD4 BTRC CCDC6 CD74 CDKN2A CLPTM1L CNTN4 COL16A1 CPED1 CREB5 DPT EDA EGFR ELF3 ENAH ERBB2 ERC1 ERG ETV6 EZR FAT1 FAT3 FGFR1 FGFR2 FGFR3 FREM3 GNAS GOPC HMGXB3 HSP90AA1 KIF16B KIF5B KIT LAYN LMNA MET MICU3 MILR1 MYC MYD88 NCOA4 NFYC NKAIN2 NLRC3 NOTCH1 NTRK1 PGP PHACTR3 REC114 ROS1 SAE1 SEPTIN14 SYNGR3 TMPRSS2
Column: 41467_2020_20162_MOESM8_ESM.xlsx-Table_S5-Unnamed_1
Caption: After elimination of CH variants, **5**  Supplementary Data 5

Genes (75): BCL2L11 BRIP1 COX7A2L CTNNB1 DCTN1 EDEM1 EGFR EML4 EPHA1 ERC1 FGFR1 FGFR2 GFRA2 GRB7 INPP4B KIF5B LANCL2 LIMS1 MCHR1 MET MRE11 MSH6 MTUS1 MYCL NAV1 NOP16 NOTCH1 NOTCH2 NTRK1 NUTM1 OSBPL10 PC PDGFRB PLPP4 PLPP5 PNPLA6 POMK PRKCB PRUNE2 PTPRG RAF1 RDH8 RET RNF43 ROS1 RSPO4 SDC4 SEC16A SLC24A3 SLC34A2 SLCO4A1 SLX4 SRBD1 STARD3NL STRN SYK SYN1 SYNE4 TACC3 TAF15 TERT TFG THBS1 TMPRSS2 TPM3 TRAPPC9 TSC2 TYMS UBE4B VEGFA VEGFC WWOX ZNF696 ZRANB3 ZSCAN32
Column: 41467_2020_20162_MOESM8_ESM.xlsx-Table_S5-Unnamed_2
Caption: After elimination of CH variants, **5**  Supplementary Data 5

Paper: PMC7782482
